Paper: PMC12209912
Gene lists read by software from the paper's tables and supplementary files (Rummagene). Names were converted to human gene symbols, whatever the organism studied; row order is not kept.

Column: BLOODA_ADV-2025-015981-mmc1.pdf-0-Gene
Genes (29): ASXL1, ATM, BCOR, CBL, CREBBP, CUX1, DDX41, DNMT3A, EP300, ETV6, EZH2, FLT3, IDH1, JAK3, KMT2A, KMT2C, PPM1D, PTEN, RUNX1, SETD2, SF3B1, SH2B3, SMC3, STAT3, TET2, TNFAIP3, U2AF1, WT1, ZRSR2
